Paper: PMC4653304 (part 2 of 3)
Source: Rummagene, which extracts columns of genes from supplementary tables. Genes are given as human symbols even where the study used another organism, and not in the table's order.

Column: DataSheet9.XLS-Supplement_10_mRNAs-GeneSymbol
Caption: 33 mRNAs (01 up-regulated and 32 down-regulated) were differentially expressed (Supplement 4). In Supplements 5–**10**  Click here for additional data file
Genes (14): SPIB, CD40LG, A2M, FUCA1, SGK1, FTL, LTB, CTSZ, ADAM19, TCF7, MPP1, IL7R, ALDH1A1, LIPA

Column: fgene-06-00334.nxml--Gene_symbol
Caption: differentially expressed (Supplement 12 and Table 3). When comparing the reactions (R1 vs. R2), **4**  The 10 most up or down-regulated mRNAs differentially expressed in the microarray and RT-PCR values for validated mRNAs in R1 vs. R2, FC ≥ |2| and p ≤ 0.05SIGLEC15MMP9FAM180BSARDHTOX2CHIT1RAB37CD2CXorf65ITGALPTX3AKR1B10ANGPTL4GJB2NNMTCD300EFAM83DMDFIMPZL2B3GNT5
Genes (20): MDFI, ANGPTL4, B3GNT5, NNMT, SIGLEC15, CD2, FAM180B, GJB2, MMP9, RAB37, CHIT1, PTX3, AKR1B10, TOX2, CD300E, SACK1D, ITGAL, SARDH, MPZL2, CXorf65

Column: DataSheet4.XLS-Supplement_5_mRNAs-GeneSymbol
Caption: + BT + BB + BL + LL + R1 + R2 vs. CC, 1**5**  Click here for additional data file
Genes (975): NICOL1, SPI1, HLA-DOB, ELOVL1, NXPH4, CALHM6, ASS1, CNKSR1, CAPG, LCP1, ARHGAP25, LMO7, UCP2, IL32, DAB2, DAB2IP, S1PR4, CD53, KCNE3, ST6GAL1, NCF1, IL1RAP, RUNX3, UNC5B, IL10RA, AQP3, CCDC88A, FKBP11, GIMAP2, MT1F, TOR3A, CNOT12, CD27, ADGRB1, THRA, UNC93B1, HSD17B11, IFFO1, HLA-DQB1, VAV1, ACSS2, ORAI2, GBP2, DPYD, IFIT3, CMTM4, HLA-DRB5, FERMT1, ADAM8, DGCR2, CD68, PCED1B, CELSR2, GJB2, PPP1R3C, MICAL1, HLA-G, PLAUR, ADCY7, IRS1, LYN, ANXA3, ZDHHC9, TST, TPK1, ACACA, TACC3, CIDEC, RASAL1, SLC1A3, SELPLG, SNX10, CKLF, STK17B, PNPLA3, HPS1, CASZ1, EVI2A, MNMIP1, CTSZ, RGS16, NDC80, SDCBP, PPT1, IFNAR2, BICDL2, HOXC6, GM2A, WDFY4, SLC6A8, ACP5, SPMIP6, ARHGEF26, BTN3A2, HMGCS1, IKZF1, RAB32, PECR, IFI30, DLK2, JCHAIN, UNG, PIK3CG, CXCR4, TBC1D10C, RNF141, SPIRE2, LITAF, SLC29A3, TMEM35B, SLFN11, ITGAL, SMAP2, SNX8, CYB5R4, TBC1D1, HLA-F, PLAAT4, ARHGAP30, ESRP2, DHRS11, RASSF2, ANKRD44, GPM6B, SLC16A3, STAMBPL1, ABCA12, C1orf116, KLK6, BID, SRRM3, BST2, TRABD2A, HLA-DMA, ME1, CD3G, OSBPL7, ANGEL1, DOCK8, DHCR24, OVOL1, SRD5A1, SLC25A19, CYTIP, PTPRC, TMEM45A, NDST1, ITGB7, INAVA, TYMP, ZNFX1, SLC15A1, RLIG1, FUCA1, RAB8B, TRIM22, STOX2, INPP5D, LDOC1, HLA-DPB1, RGS19, LGALS9C, EPS8L1, CD14, ZFYVE21, REC8, CNTRL, SMAGP, KLHL25, ICAM1, NCKAP1, LAP3, FAM131A, DHCR7, ARPC1B, PPP1R18, CST3, KCNMB4, IL7R, NLRC5, RASGRP3, RIPOR2, SGPP2, P2RX4, PLEKHO2, SYK, ARID5A, ZDHHC11, TSPAN33, LRATD2, ISG20, NLRP3, E2F3, DTX3L, RNF130, ZNF267, MEI1, CD74, CIAO2A, PTGER4, C16orf54, SOWAHD, SP100, HENMT1, TMSB10, OAS2, JAML, LAPTM5, PROM2, NR2F6, TUBB4B, C17orf107, SLC20A1, NABP1, ATM, PON3, ST8SIA1, CORO1A, ME2, LTA4H, SP110, FJX1, TCIRG1, ARHGEF16, SLF1, ACAD8, LRRC8E, STK4, MSN, PRXL2B, AP1M2, MEGF9, PDE4DIP, APMAP, PSMB9, ZNF793, CD40, PHTF1, IL27RA, HLA-DOA, PLXNB1, MAP3K6, PLEKHA1, IL4I1, PSME1, APOBEC3G, MYO7A, ADGRG1, PITPNM3, COL4A6, PLCB2, CXorf65, FAXDC2, SUSD3, SH3GLB2, AJUBA, PEDS1, PSAT1, AIF1L, SP140, RNF43, PGRMC1, ADGRA3, FZD7, BCL7A, LIMK1, TMEM97, ZSCAN18, POU3F1, ABTB2, ARHGEF5, WFDC3, PDE4B, AOPEP, RGS10, ZNF219, NEBL, PPP1R16A, RAB17, TIMP1, RNF213, FLI1, MVD, FADS2, ARHGEF19, DOK3, DENND2D, TRAF5, JAG2, PCDHB11, AP1S2, SYNGR1, NDRG2, GSTM3, MLKL, CCDC3, TSPAN6, TMEM176B, CARD10, NUP210, TBXAS1, HILPDA, FMNL1, TAGAP, EFNA4, FCN1, GRHL1, SH3TC1, TNFAIP2, SAT1, F3, CD37, DDR1, CYRIA, RCSD1, ALDH3B1, ICAM2, RAB33A, LPIN3, MPZL2, ASAP3, BATF, APOBEC3F, C1R, HOXA5, HCLS1, GASK1B, RIPK4, INPP4B, LTB4R, IFI44, HCST, ALPK1, CCDC85C, CGAS, EMILIN2, LRATD1, TXLNB, CYBB, TAP2, RAC2, KIF17, LHFPL2, BSPRY, PALM, NDRG4, RFX5, FZD6, ELMO1, FMNL2, NUMA1, SEPTIN6, ARHGAP15, CD33, GPX1, GPR68, NECAP2, DENND3, DNAJB2, HLA-DMB, STAT2, TECR, PLCG2, SIGIRR, IFI44L, TGFB3, MFAP3L, SH3YL1, GMFG, ITGA4, MCF2L, INHBB, IRF8, NRARP, WIPF1, LYSMD2, LY86, TNFRSF6B, TMEM176A, DDX60L, ENTREP1, PDLIM2, AKR1B1, HACD4, IRF1, C1S, GZMB, BMF, GZMA, STAT1, SHMT1, A1BG, FNBP1, SEMA3F, SSH2, NEK6, GALM, ZNF462, STARD3NL, HLA-A, ARHGAP45, RAB40C, PRSS8, TBC1D31, NR1H3, OASL, EFNB2, PARD6B, TLR2, NNAT, LY96, CORO7, DOK1, CD4, BCAT2, MYD88, DENND1C, TG, UPP1, BAP1, FBXL16, KRT14, APOL2, COBLL1, IRX2, APOBEC3C, CTSB, APH1B, CDH13, TSKU, ACTB, TRPM2, IRX4, PSAP, HEXB, RNASET2, RPS6KA1, ADA2, MIB2, SPNS3, PTPRU, EPHB3, PHLDA2, ACOX2, CD83, CA13, PTPRF, NGEF, ST8SIA4, MR1, FHL2, CERS4, ACSL1, SACK1H, XAF1, RAB29, SEMA4C, MTURN, IL15, PRXL2A, KDF1, MAPK13, ACSL5, ACAD9, PARP9, TAPBP, LYPD3, MGAT4A, PTPRJ, ZC3HAV1, PARP8, GPR87, HLA-E, SOD2, CHN1, FBXO6, GNG12, ARHGAP9, CEP170B, TMEM254, SRGN, SPACA9, PGRMC2, VOPP1, YBX2, TCL1A, MPP1, BCL2L11, CLDN4, ADAP1, DRAM1, EGFR, ARHGAP22, RGL1, PSME2, COL7A1, VPS13C, TFAP2C, CD40LG, CD2, CYRIB, RAB37, PTK6, SLC19A2, SPINT1, FA2H, FHOD3, PLEKHH3, FLT3LG, RFX2, KLF12, CRLF1, TPP1, GBP1, EFR3B, KLRG1, SASH3, OPLAH, STEAP3, SARDH, RABGAP1L, ACOT8, ANK3, SPACA6, C1orf54, SMPD3, CYB5A, PIM2, SELL, CD3D, GIMAP5, SPOCK2, ZC3HAV1L, PANK1, MANSC1, MAOA, CNPY3, CIRSR, GABRE, PCDH1, HLA-DRB1, ATP8B1, TRAF3IP3, RHOH, CIITA, TM7SF2, DISC1, PIK3CD, EPB41L4B, NAAA, SLC17A9, RUNX1, PTPN6, MCUB, AMOTL2, IFI35, F2RL1, APCDD1, SH2B3, MGST1, ZNF101, MVK, CHIT1, MYBL1, RASGRP1, NMI, BOK, BLM, GIMAP1, CPVL, FCHSD2, CCL2, TMEM125, PSMB8, LCP2, SLA, MANBA, NAGA, LIPA, TUBB8, CD79A, PAPSS2, MZB1, TBX1, JAK3, LAT, SRC, PGAP4, NLRC3, TCEAL2, ID4, SEL1L3, TMEM79, SPATA13, EMP2, TLE2, FCGR2A, SERPINB1, TUBB2A, VNN2, UBA7, LLGL2, CYP4F8, IGSF9, PREX1, ADSS1, ALOX5, ISG15, CEP85L, RETSAT, PTPN18, PIP4K2A, BTBD3, BTN2A2, ETFDH, IFIT2, HLA-DPA1, UBE2D1, BCAT1, SP6, BMP2K, HOXA7, GBP4, PRKCB, P3H2, CPPED1, CRAT, SLC6A6, SDSL, GBP3, HLA-DRB4, EPN2, AGTPBP1, GSTA4, KLHL5, CCDC167, IGLL1, CMPK2, EFNA1, EPN3, CDS1, VSIG10L, APOL1, RASAL3, FXYD5, SIPA1, ARHGAP18, GJA1, CTSH, CCDC88B, TNFRSF10B, FTH1, ASIC4, PPP1R14C, ECHDC3, SMCHD1, ERBB2, SLC2A6, FAM78A, FDFT1, GPT2, RHOV, SERPINB5, GCH1, HLA-DQA1, TMEM91, IFI6, RXRA, CCDC88C, CYBC1, CYB5R2, CKMT1A, LGR4, FOXN2, GRK6, SPTBN2, PDZD2, IL2RG, SIGLEC15, FGR, NFKBIE, CD19, CLEC2D, MYO1F, SH2D2A, SDC4, TARP, LOXL3, RDH13, GIMAP4, SLC15A3, SAMD9L, IFIH1, HLA-DRB3, UBE2L6, AACS, NOL3, ENDOD1, SECTM1, ARHGAP4, KRT17, GAREM1, CMTM7, MMP9, SKAP1, IFI27, PPP1R16B, DGAT2, CTSC, CHN2, ERBB3, APOL6, GSDMD, UBD, RASSF4, HOXA3, MAN2B1, FOXC1, HDAC5, TRIM14, CASP1, RASGRP2, GNS, MMP14, ELOVL4, SPECC1, GNG10, GLIPR2, IFITM1, ICAM3, SCNN1A, TMEM237, TJP1, TOR4A, FASN, MTFP1, RESF1, C3, PLCL2, PACC1, MEIS1, ZNF415, PDGFA, ACACB, SLC2A14, GAS6, STK10, GPC6, WARS1, TOX2, CTDSPL, CD47, GULP1, CMTM3, EVL, EMP3, ADAM19, IL17RA, LGALS9, ALOX5AP, LMO1, CTNND1, CRIP2, RELB, KCNMA1, RTP4, MMP28, LARGE2, SCML4, ARHGDIB, SPNS2, CKB, SLC2A5, LPXN, PARP12, HMGCR, CDC50B, TLCD1, ARRB2, CNTNAP3B, ARL4C, TMEM61, RIN1, GPSM3, B3GNT5, GSTO1, PRKACB, RILPL2, OTULINL, SLC25A23, CCND3, DAG1, PRDX2, SLAMF7, USP54, TNS3, EPB41L3, MIA2, HOXA9, CALM3, JMJD7, PAK1, PTGER2, PAG1, ST3GAL1, TRANK1, HOMER1, MX2, NFIB, SCRN2, SDC1, SPIB, PXMP2, CDH1, COTL1, NCEH1, RELT, PKP3, CSK, ZNF671, PSMB10, IGF2BP3, PLEKHO1, IMPA2, MARVELD2, ADCY6, BASP1, ZNF185, AIF1, GMIP, LCK, C2CD2, P2RY6, LAIR1, APBB1IP, KRT80, PEX11A, FNBP1L, TMC6, OAS3, HSPB1, RARG, FMNL3, CDC42SE2, IFI16, KLK1, JAK2, KCTD15, SLC9A7, TNFAIP3, TNFAIP8, PLEKHA2, NPNT, ANXA2R, FUOM, ITGB2, IRF7, LMNB1, SUSD2, OSCAR, AADACL3, CRYBG2, IRF9, COL4A5, CBLN3, MX1, NDFIP2, LTB, PARP14, IGLL5, AMOTL1, TMC8, WNK2, PLA2G12A, PMVK, P2RY2, TYRO3, FUT4, CBLB, FYB1, PPP2R3C, TNFRSF14, IGFLR1, PLEKHG2, CD48, MSMO1, HLA-C, C14orf132, RADIL, ABHD5, CYP27A1, RIMBP3, TRPV2, DNMBP, VAC14, HLA-DRA, TRIM45, HS3ST3B1, KANK1, RAB31, CD109, TCF7, GPRASP2, STAC3, LAMA5, FCER1G, CCM2, GIT2, P2RY8, PNPLA2, SERTAD4, SUSD1, NSDHL, B3GNT7, HRAS, GIMAP7, ULK4, CIMAP1B, OVOL2, CTAGE4, MTHFD2, ATP9A, HADH, TACC2, TTYH1, PCGF5, LRRC1, PTPN7, CYBA, ITGB4, LPIN2, RFTN1, NHSL3, TACSTD2, RAB27A, CAV2, WNT3, SCO2, BIRC3, STING1, SNX21, MFNG, TAP1, SGTB, SOCS1, SLC7A7, B2M, PVRIG, CD6, DEFB1, HOOK2, PXMP4, COL9A3, DMD, DOCK10, FGD3, TGFB1, TMEM229B, FAM234B, BATF3, VAMP5, STAG3, NUAK1, CD52, HAPLN3, FTL, TEP1, FAM174A, ADGRL2, RTN1, CYFIP2, HLA-B, SYNGR3, RHOD, FTHL17

Column: DataSheet12.XLS-Supplement_13_mRNAs-GeneSymbol
Caption: (R1 vs. R2), 45 mRNAs (33 up-regulated and 12 down-regulated) were differentially expressed (Supplement **13**)  Click here for additional data file
Genes (45): PRXL2B, B3GNT5, ITGAL, TOX2, HLA-DOA, CST3, MDFI, CD300E, SKAP1, PTPN7, CAV2, CCDC88B, TNFAIP2, WDFY4, SIGLEC15, ADGRB1, MMP9, RAB37, KIF17, ANGPTL4, SARDH, FAM180B, CHIT1, HLA-DOB, AKR1B10, LAT, CD2, SEL1L3, ST8SIA1, TBC1D10C, CD52, C16orf54, RASGRP1, CBLN3, NNMT, MPZL2, TSPAN33, SACK1D, CXorf65, FHL2, SLC9A7, GJB2, PTX3, IRF8, RAC2

Column: Table5.XLSX-Supplement_19_mRNAs_validated-Symbol
Caption: by three samples of each clinical form including leprosy reactional states and controls. Supplement **19**  Click here for additional data file
Genes (67): ITGAL, ADAMTS4, PON3, NCF1, RASGRP2, FYB1, SLAMF7, MMP9, CTSZ, IL17RA, GBP1, LIPA, NFKBIE, PDE4DIP, CALHM6, CD2, CYBB, NLRC3, AKR1B10, IRF8, GAL, STAT1, NNAT, CRABP1, IL1B, CD52, MT2A, IGLL5, UBD, FASN, KLK6, CD3G, PTX3, FAM180B, SNX10, IL7R, CD3D, C3AR1, GZMB, SLC15A1, TMEM91, SARDH, SKAP1, KRT6C, TEF, JCHAIN, PNPLA3, NR1D1, FA2H, FOXQ1, CIDEC, CRAT, AADACL3, CD300E, NGEF, ACOT1, TOX2, MGST1, ADGRB1, NNMT, CHIT1, LGMN, CD48, CD53, SIGLEC15, ALOX15B, LCK

Column: DataSheet10.XLS-Suplement_11_mRNAs-GeneSymbol
Caption: BB + BL, 55 mRNAs (17 up-regulated and 38 down-regulated) were differentially expressed (Supplement **11**)  Click here for additional data file
Genes (54): PLAUR, INAVA, NEBL, CYP2J2, MAL2, NCF1, SCEL, LHFPL2, EPHX2, HSD11B2, DGAT2, SLC7A7, CXADR, FOXQ1, KCNE3, GRHL2, DST, EXPH5, ADAMTS4, TUFT1, DSP, FGFR3, RASSF4, TACC2, SLC16A3, KLK1, SLC2A6, PITPNM3, IL17RA, EPB41L4B, NMU, F2RL1, DEFB1, BCAT1, CLDN1, ALOX5, NGEF, EPOP, KLF5, PARD3, COBL, PPP1R14C, TMEM61, SP6, TNS4, ITGB2, TMEM121B, VIPR1, BMP7, TMEM125, TIMP1, KLK5, TPD52L1, LGALSL

Column: DataSheet13.XLS-Supplement_14_mRNAs-GeneSymbol
Caption: up-regulated and 12 down-regulated were differentially expressed (Supplement 13 and Table 4). In Supplements **14**  Click here for additional data file
Genes (1490): AKAP7, TUBA4A, JMJD7, LGALS9C, CORO7, GPSM3, AMOTL2, PTPN13, SDC4, CYB5R2, HLA-DPA1, RELT, CTNNBIP1, FBXO17, TCIRG1, PKP3, C1orf21, SOCS1, AR, PLEKHO1, ELMO1, TGFB1, WFDC3, LAMC3, RAB27B, MAB21L4, ABL2, OASL, CRYBG2, TAPBP, UBE2L6, HADH, TST, MEGF9, RNF130, FDFT1, NGEF, PTPN21, NLRP3, TNNT1, IL32, FMNL1, LSS, GPC1, HILPDA, SCML4, CDS1, RHOH, SLF1, PCDHB14, ABHD17C, ADA2, SIPA1, BMF, C1orf116, TNNC1, GBP1, STING1, GAL, GAA, FGFBP1, COBLL1, EPPK1, SIRPA, MEIS1, CXCR4, PIP4K2A, RHOD, CLDN4, RTN1, APBB1IP, PVRIG, RALGPS1, DGAT2, RNF141, HOOK1, SLCO4A1, CNPY3, BRI3BP, GRN, ST8SIA4, ANXA6, BIRC3, CBLN3, BAIAP2, TRAF3IP3, LTB, UBIAD1, SOCS3, SDC1, PPP1R13L, LCE1C, SLC20A1, TOR3A, LRRC8E, EHBP1L1, UPP1, IMPA2, AOPEP, SLC43A2, CTDSPL, CANX, EPHB6, LRRC8C, ITGB8, EVI2A, THRA, GPR87, MYO6, SH3BGRL2, BDH1, MTFP1, FAR2, INSYN1, PLAUR, LAMC2, FBXO27, CORO1A, TNFAIP2, MAPK13, C2CD2, SLC2A5, HOXA9, ZNF793, TNFAIP3, SGTB, SERTAD4, HSD11B2, C3AR1, PROM2, SRGN, TCF7, SYNGR1, ABTB2, CD2, MAP7, SH2D4A, SRD5A1, SMPDL3A, MAP3K9, IRX5, IKBIP, MANBA, FUOM, VAC14, FZD6, TMEM52, CNTNAP3B, HRAS, RIN1, THY1, BICDL2, SLC25A10, TENT5C, ARHGAP18, AMOTL1, SUN1, CLEC2D, FMNL3, DLX5, VMA21, CYP27A1, TYSND1, FADS1, PIK3CD, EGFL8, GIMAP1, ARHGAP25, PXMP4, FA2H, MTURN, CTSZ, FOXQ1, OSBPL7, ZRSR2, STK4, EPB41L3, UBE2D1, DDX60L, SPACA6, IFFO2, TRANK1, LMO1, MIB2, MST1R, AACS, SCRN2, SIGLEC15, PLEKHG2, SNX8, FOXC1, CALHM6, PLXND1, CD302, FERMT1, TRIM45, POU3F1, PTPRN2, PPP2R3A, DLG3, TGFB3, NPNT, ADAMTS4, FHL2, MSMO1, BTBD3, SARDH, CASP5, SLA, VAV1, HLA-DQA1, FGFR2, GLIS1, ARRB2, FAM78A, FNBP1L, EPHA4, KCNQ1, ANXA8L1, WNT3, TTYH1, DUSP14, MFAP3L, LGALSL, GULP1, SACK1H, CERS4, LARGE2, MT2A, DHRS11, ASS1, CHMP4C, KLK8, AKT3, HLA-DOA, ALDH3A1, ESRP1, C14orf132, MAPRE1, PXMP2, CD37, PSMB9, INPP5D, ECHDC3, HLA-DQB1, ENSA, RASGRP2, IL17RA, ANK3, SLAMF7, AREG, MANSC1, TMEM79, GLTP, PGAP6, EPN3, ACACA, CD83, DRAM1, LRIG3, IL20RB, SPACA9, CKMT1A, MLANA, GPC6, ISG15, TLCD1, IFIT5, ADGRL2, NDFIP2, IFITM3, CYB5A, MYO7A, DRD4, ITGA4, SDSL, SPIRE2, SAMHD1, NFKBIE, JAK2, OTX1, AHNAK, LAMA5, BMP2K, PRSS2, RCBTB2, DHX58, SPNS3, PLEKHA2, SERPINB1, PSME1, GLA, GPC2, A2M, PLEKHN1, AP1M2, TFRC, KLRG1, KRT17, PRSS3, ALDH1A1, ARHGEF28, FASN, SRC, STXBP6, TMIGD2, JAML, STAG3, C17orf107, GIT2, GJB2, TMEM254, GPRIN2, SLC24A3, KCNJ14, CRIP2, CTSB, GALM, EGFR, UBE2J1, CCDC120, ALOX5, PLEKHA5, S100A16, FAM131A, MUC1, NCEH1, LAMA3, SEMA4D, MST1, RAB27A, XAF1, HOOK2, MZB1, CCDC167, KLC3, FAM174A, CD24, FANCE, GLB1L, GIMAP6, NLRC3, LAT, DPH3, TAGAP, SLPI, IGLL5, PPT2, WWC1, MFSD1, B3GNT5, COL4A6, KLHL5, LOXL3, ANXA3, RAB37, LHFPL2, LRP4, PTPRJ, GIMAP2, DST, SP100, SAT1, PIM2, NDRG4, TNS3, NLRC5, DAB2, NCF1, RNF43, CXADR, TG, TMSB4X, TPD52, BMP7, LRP11, EEF2K, SDCBP, PARP8, DOCK4, FKBP11, ATG7, UCP2, FXYD3, PGRMC2, PLEKHO2, TLCD3A, TBX1, RADIL, TRPM2, KCNMA1, WDFY4, CYB5R4, IL1B, TOM1L1, RLIG1, SFN, IFI35, GP1BB, IRS1, CD53, SH2D2A, CAV1, ARID5A, ALPK1, KANK1, NFIB, NSG1, TMEM121B, GCA, ABHD5, KRT80, TPPP, MCUB, ZEB2, MBP, CCDC88C, ELL3, PHGDH, SEPTIN6, IL4I1, CYB561D2, PSAP, PARP9, VOPP1, GZMA, DNAJB2, PRKCB, LMNB1, EFR3B, SPOCK2, EFNB2, CTSO, SNX21, BAIAP2L1, P2RY6, MMAB, FUT4, HLA-DRB5, PARP12, CD52, SOD2, KLK6, ARHGDIB, SGK1, HLA-DRB3, LIPA, CARD14, NMNAT3, IRX4, LYSMD2, HLA-DRB1, EPHX3, TMEM35B, SYTL1, CACNB3, KIF17, LIN7B, OVOL1, EVL, KCTD1, PACC1, TMEM61, ZNFX1, CA13, UGT1A6, ATP2C2, SEMA4C, VASH1, ATP7A, PSMB8, PLCL2, SAMD4A, IGFLR1, IRF7, MCOLN3, GABRE, PRKCZ, NTN1, CD33, C3orf52, NUAK1, SLC6A8, SUSD2, MX1, FLI1, MBOAT2, GBP3, PPT1, SMAGP, SLC44A3, VNN2, APH1B, DLL1, SLC2A1, HEXB, UBA7, RARG, MMP28, HLA-A, TACC3, PDLIM2, STAP2, ACACB, UCN2, HLA-DRB4, MICAL1, EPHX2, ZFYVE16, TBC1D31, DOK1, TLE2, SLC2A14, TRIM7, MUSK, NCKAP1, TCEA3, HLA-B, HOXA6, HSD17B11, IL1RAP, RASGRP3, LANCL1, PTPN14, DENND1C, HHEX, TMEM45A, SIGIRR, PARD6G, FJX1, B3GNT3, RAB32, FOLR1, COL4A5, DENND2D, GM2A, ADCY6, OTULINL, SRRM3, RILPL2, CD63, GBP4, EFNA4, BTN3A2, CYP27C1, PPL, KRT15, LAPTM5, ARHGAP32, RHPN2, GCH1, ABLIM1, RELB, ALDH3B1, DAB2IP, AKR1B1, ZDHHC11, ZNF770, KRT73, LCP2, DVL1, NDRG2, SLC25A19, LYPD3, ACP5, CGAS, JCHAIN, HENMT1, P3H2, APOL6, ACSL5, BMP2, EPCAM, GIMAP7, BCAT1, CYSRT1, GRK6, LPIN2, FGD3, PHLDB3, RASAL3, CXCL16, STK10, HPS1, CDH13, ORAI2, ABHD3, C16orf54, KIF26A, TUBB8, JUP, SMCHD1, MARCKS, ZNRF3, TRIM14, ZDHHC9, C1R, AJUBA, MTMR11, SEMA4G, CCDC3, CSGALNACT2, SLC16A3, ANXA9, SLC15A3, KCNK1, LAP3, S100A2, YBX2, BCL11A, RHOQ, PGAP1, ADAP1, TEF, DENND5A, SKAP1, RTP4, LLGL2, NMI, HLA-E, NR2F6, TMEM154, WNT6, NRARP, CD68, PIK3C2B, NSDHL, PTPRE, PDE8B, CD40, PLA2G4C, PDE4DIP, DCT, ATP6V1B2, CNTRL, ZNF415, MATN2, MPZL3, SOWAHD, PRDX2, PPP1R14C, CMPK2, CALM3, IRF9, MAP3K6, ARHGEF5, DNAJA4, RAB25, COTL1, CELSR2, TNFRSF8, HOXA3, MFSD2A, GMFG, LCK, MCF2L, NECAP2, ELOVL1, CD48, CAP1, FADS2, PPP1R18, BLM, CD27, FTH1, UNC5B, ARHGAP30, ARL4C, RAB8B, ARPC5, PPP1R16A, EPHB3, CSTA, PNPLA2, OAS3, HCST, CELSR1, CHADL, ADAM8, TMEM97, BASP1, SASH3, CNKSR1, SUSD1, TCEAL2, PCED1B, OBSL1, DSP, CAV2, SLC35F2, CBLB, SMO, TMEM237, MGST1, STOX2, PLEKHH3, PIK3CG, BCAT2, ZSCAN18, SELL, TBC1D10C, SPECC1, CD3D, UNC93B1, RNF208, SGPP2, HCN3, KCNE3, CIAO2A, LRRC1, MYBL1, HS3ST3B1, C3, ENTREP1, CD19, PTPRF, AXIN2, GRB7, HSPA2, PRXL2B, CMTM4, GZMB, SAMD9L, HLA-DMB, PDGFA, CKB, CELF2, NECTIN1, PDE4B, IGF2BP3, TUBB2A, HSPB8, DTX3L, HDAC5, PANK1, FHIP1A, EPS8L1, ME2, HSD17B1, INPP5A, ACSL1, DHCR24, TNFSF10, BCL2L11, KRT10, SLC29A3, SP140, PTGS1, RXRA, ASIC4, CYRIB, CCDC85C, TAP1, FGR, CCDC88B, SPIB, RPS6KA1, CAMKK1, MAPKBP1, SERPINB5, KLHL25, RFX5, LRATD1, LGMN, NMU, MID2, TRIM2, GYG1, SLC15A1, IFIH1, FKBP15, APOL1, RNASET2, ELOVL4, CTSH, CASP1, SLC6A9, BRI3, CCL2, SLC1A3, PCGF5, CRB3, CLDN1, NEK6, LAD1, ARHGAP22, MT1X, IRF1, PPM1M, FBXO6, PGRMC1, ESRP2, COL7A1, IL7R, MIA2, HLA-DRA, ZNF267, LDOC1, RASSF4, LDAF1, CHN1, RORA, EMP2, PKIA, DMKN, ANO9, VPS13C, CXorf65, ABTB3, SPATA13, KDF1, MNMIP1, DENND1B, ATP6V1C1, GRHL2, PLXNB1, HNMT, TIGAR, CYFIP2, LCP1, PTPN6, VSIG10, ACSS2, IFI27, BMP4, ANKH, MYO5C, RHOV, FTHL17, ST3GAL1, CYBC1, MAP2, DHCR7, PRSS8, GATA3, ZC3HAV1L, KLF5, RASSF7, FHL1, NHSL3, KLF4, IL27RA, P2RX4, IFNLR1, GSTM3, FHOD3, RABGAP1L, MT1F, ACOT8, C1S, SELPLG, HLA-DMA, IL1RN, CIMAP1B, COL9A3, CYBB, PAG1, NEBL, L2HGDH, CD6, CNTNAP3, ARHGAP4, SMPD3, ZNF395, ITGAL, GPRASP2, RAB29, NPC2, FUCA1, LCE1A, AZGP1, HOMER1, TACSTD2, DENND3, TEAD3, ACOX2, GCNT1, LMO7, APOBEC3G, EXPH5, RAC2, BST2, ADCY7, PEX11A, IRX2, RAC3, KCNE4, REEP6, IDE, UBD, PLCXD1, STAT1, GMIP, EFNA1, PAPSS2, DNMBP, ZYX, RGS10, TMEM63C, COBL, GLUL, SCNN1A, ALOX5AP, ADAP2, ATP8B1, TNFRSF6B, MALL, ASAH1, KLK1, RGL1, IGLL1, CLMN, PDZD2, ICAM2, MICAL2, DMD, ANGEL1, M6PR, GSDMD, PAWR, EMP3, PLAU, DEGS1, SORBS2, PHLDA2, BRME1, TANC1, PTPRZ1, TM7SF2, TXLNB, DGCR2, CPVL, INAVA, SCO2, AHDC1, MACROD1, FAM234B, NT5DC2, LAIR1, ANXA2R, LY96, ZNF671, B2M, FOXN2, TMC6, TAP2, DMTN, RAB40C, SLC46A1, SCEL, SH3GLB2, NTNG2, CIITA, MPST, BTN2A2, TIMP1, ARHGAP15, EPS8L2, HCLS1, NAAA, GPX1, ZNF219, TNFAIP8, TGM1, FZD7, HLA-G, CYB561A3, CTTN, REC8, ARHGAP44, CD79A, MYEOV, GPNMB, BATF3, ITGB7, SLC8A1, RAD51AP1, MR1, DEGS2, AIF1L, SMAP2, JAK3, CTSC, SLC16A14, VAMP5, ZC3HAV1, TMEM40, IL15RA, LY6G6D, GRAMD1C, CDC42SE2, MAN2B1, CD109, ANKRD44, DNASE1L1, YOD1, IFI16, TCP11L1, GAREM1, IFITM1, IFI44L, AGPS, GSTM2, SLC19A2, CPPED1, ST6GAL1, CRLF1, TPP1, SLC17A9, SPINT1, DISC1, PPP2R3C, SP6, OAS2, MX2, MDFI, OPLAH, STARD3NL, IFI6, TMEM176B, ROCK1, CST3, NR1H3, IRX3, PLEKHG5, AFDN, LPIN3, ADAM10, ADGRG1, SPI1, PIGZ, SLFN11, RAB38, KIFC2, CD14, HOXA7, PTPN7, CDH1, AIF1, LGR4, PMVK, IFIT2, HSPA1B, FTL, RIPOR2, TTYH3, ST8SIA1, GSTA4, FAXDC2, P2RY2, SACK1D, MTHFD2, ARHGEF26, DOCK8, ULK1, GIMAP4, PHTF1, MPZL2, C1QTNF12, PTPN18, HYKK, SEMA3F, BCL2A1, RHBDL2, GRAMD2B, EN1, ZFYVE21, GASK1B, SEL1L3, CSK, DOCK10, INPP4B, TENT5B, NUP210, DLG5, DQX1, IFNAR1, GPR68, SCPEP1, RASGRP1, PRXL2A, GPSM1, HAPLN3, APOC1, ELOVL6, A1BG, WIPF1, BAP1, CCDC8, CRAT, HLA-F, SECTM1, DOK3, ADSS1, HLA-DOB, FUCA2, MCTP1, ANO1, TCFL5, GNAI1, F3, PITPNM3, PTPRU, ULK4, PPP1R3C, MMP9, CIRSR, RUNX3, SPMIP6, PARD3, TLR4, OVOL2, ASAP3, ALOX15B, RETSAT, PLS3, SELENOW, SLC25A23, KCTD15, IKZF1, NPR3, TLR2, RAB17, GTF2IRD1, CMTM7, UNG, ATP9A, CNOT12, CD300E, BATF, FNBP1, ADIRF, SYTL3, MAPT, SLC9A7, PSMB10, PPP1R16B, SH2B3, AADACL3, PNPLA3, MYD88, FCN1, TYR, ERBB3, MSN, ERBB2, SHMT1, MEI1, PTGER2, TMEM45B, PSAT1, CLDN3, CTSV, TSPAN6, PRXL2C, TOR4A, LGALS9, PPP1R13B, TUBB4B, TBXAS1, TMEM229B, GNG12, PERP, CSNK2A2, MPP1, HOMER2, DOCK6, PRKACB, PTGER4, PAQR6, DOK4, TRIM22, CSPG4, PTK6, GLIPR2, DENND2C, ALDH3A2, CYP4F8, PCDH1, STAMBPL1, ARHGAP5, KCNMB4, TACC2, TOX2, TPD52L1, HLA-DPB1, MGAT4A, CMTM3, NAGA, VSIG10L, IL15, MLKL, GSTO1, PLA2G12A, TYRO3, F2RL1, CLMB, H2AC6, SFRP1, CTAGE4, WNK2, GPM6B, RNF213, ISG20, LIMK1, MYO9B, ADGRG6, HSPB1, GPT2, ITGB4, LTA4H, LYNX1, SLC2A6, PLEKHA1, IRF8, P2RY8, EPB41L4B, NIPAL4, ENDOD1, CGN, CDS2, TMEM134, TNFRSF10B, KLF12, GBP2, FXYD5, TCL1A, C19orf33, ACP2, GRHL1, GRHL3, EMILIN2, DEFB1, ADGRB1, ETFDH, RUNX1, LAMB3, TEP1, RBP1, ARHGEF16, PLCB2, ATM, SLC36A1, TJP1, TMSB10, ARHGAP45, MFNG, SCAMP5, TARP, SPDEF, STK17B, APOL2, PREX1, BLMH, HMGCS1, ZNF101, CEP170B, GNS, BCL7A, SPTLC3, TXNDC5, PAK6, ARL4D, OSCAR, CPNE5, CYBA, SLC7A7, DAG1, IL2RG, PGAP4, SP110, TYMP, S1PR4, CCND1, DAPL1, CARD10, TFAP2C, CYTIP, DOCK11, PSME2, CIDEC, SEC24D, RGS16, NICOL1, CCM2, BCL3, BNC1, IFI44, CAPG, SLC6A6, RASAL1, FCHSD2, PCDHB11, KLK5, FBXL16, VSNL1, APMAP, CHN2, TNS4, ICAM3, STEAP3, ATL2, SLC27A4, LYN, CYP2J2, AP1S2, PLPP2, CKLF, SUSD3, CFAP70, ZNF658, C1orf54, MAFA, BSPRY, BHLHE41, RASSF2, DLK2, ZNF750, LITAF, SH3D19, SH3TC1, CITED4, ACAD8, ATL1, ID4, TUFT1, B3GNT7, IRAK2, PLCG2, ACOT9, SH3YL1, EPOP, LPXN, MYO1F, NXPH4, APOBEC3F, TRABD2A, MARCHF3, IFFO1, HR, BID, CDC50B, AGTPBP1, SULT2B1, MVP, RDH13, ZNF185, RIPK4, MAL2, NDC80, APOBEC3C, ATF5, SACK1G, JAG2, CASZ1, GJA1, PEDS1, TECR, IPPK, FBXO36, MAOA, CCDC88A, FYB1, PLAAT4, SSH2, NOL3, HEBP2, APCDD1, TMEM176A, SNX10, IFNAR2, CD74, TPK1, MVD, TNFRSF14, ICAM1, TMEM125, INHBB, PGAP2, ZMYND15, SYNGR3, CARD8, ARHGEF4, NABP1, WARS1, PAK1, ELMO3, SPTBN2, ATP11C, GK, TSPAN33, TMC8, FCER1G, TBC1D9, HLA-C, ARHGEF37, SPNS2, E2F3, PRR15L, FCGR2A, RHOG, HOXA5, CTSD, LRATD2, STAT2, DPYD, TRAF5, RAB31, CD4, RESF1, CEP55, PLEKHB2, RFTN1, MARVELD2, CEP85L, AHNAK2, ZNF462, ATF7IP2, ECHDC2, VIPR1, HIP1R, PECR, IL10RA, LY6K, EPN2, PARP14, IGSF9, PTPN3, GNG10, ADAM19, FLT3LG, IFIT3, USP54, PARD6B, FGFR3, ARHGEF19, CTNND1, SDR42E1, DAAM1, ADGRA3, S100A14, HACD4, ABCA12, CCND3, MVK, CD40LG, TET1, KRT83, ACAD9, ARHGAP9, CYRIA, DDR1, TMEM91, GNAI2, HMGCR, FMNL2, SMCO4, RIMBP3, LY86, ITGB2, CHIT1, ARPC1B, GPR160, PON3, TNNI2, RGS19, RCSD1, GDPD3, CD47, TRPV2, TBC1D1, RAB33A, KRT14, CARD6, RMND5A, BOK, SYK, CMTM8, STAC3, AQP3, GIMAP5, LTB4R, MET, IFI30, ACTB, AKR1C1, MMP19, CD3G, NNAT, PTPRC

Column: DataSheet8.XLS-Supplement_9_mRNAs-GeneSymbol
Caption: Click here for additional data file
Genes (951): HLA-DPB1, TCIRG1, SPACA6, GAS1, PTPN3, FMNL3, SYK, PLCG2, CD52, TMEM237, DDX60L, FERMT1, BSPRY, ST8SIA1, IFI16, PLAU, CTSH, RIPK4, KLHL5, MPP1, MCTP1, PLPP2, TBXAS1, TNS3, CASZ1, CRB3, FMNL1, CAPG, FAM131A, FUT4, CIAO2A, TNNI2, LMNB1, IL27RA, ANKRD44, HSPB8, GPR87, SARDH, ARHGAP22, STAT1, MLKL, DLX5, PSME2, MALL, MBP, ZNF415, CTSV, HLA-G, RHBDL2, HLA-DOB, HOXA3, WDFY4, LRP4, CALM3, TMEM229B, RADIL, EVL, PSME1, ESRP2, NHSL3, PNPLA2, ZC3HAV1, TARP, HLA-E, PRDX2, GSDMD, OBSL1, RAC2, SNX21, APCDD1, SLF1, EPHB3, CD53, TACSTD2, RNF43, AHNAK2, BST2, CD48, TMEM79, LOXL3, PRKCZ, S100A14, ADCY7, DISC1, PTGER4, TRABD2A, SULT2B1, GALM, PPP1R3C, SLC29A3, CGN, KCTD1, ELOVL4, DDR1, RCSD1, TRIM22, MYBL1, SLC2A1, LMO7, HDAC5, AADACL3, CRLF1, SAMD9L, TMEM176A, TM7SF2, C1orf116, GPC6, ICAM3, NRARP, STOX2, GMFG, IGSF9, CBLN3, MAPT, SLA, NLRP3, PLCL2, NIPAL4, ZNF267, ZNF671, CERS4, PTGS1, ITGA4, STAC3, RASAL3, NABP1, LYN, RIN1, IFIT3, BIRC3, TRPM2, ENSA, C1S, MT1F, FKBP5, IKZF1, RGS16, SGK1, SIGIRR, PDZD2, RASGRP3, HLA-A, VSIG10L, RFTN1, TPP1, ARL4C, TMEM45A, EVI2A, C1orf54, IRX4, ACSL1, LRRC8E, TLCD1, SERTAD4, CPPED1, LAMC3, GBP3, FLI1, NDRG2, CYP4F8, SDSL, TUFT1, ABHD5, GRHL3, FOXN2, GNG10, PAK1, TMEM176B, CCDC88C, MX2, TNFRSF6B, GDPD3, FUCA1, KRT14, CANX, TOR4A, GNS, TMEM254, GPR68, EPB41L3, SLC17A9, SPRR1A, GIMAP2, RASGRP1, CARD10, CASP1, CD14, CCDC167, FBXL16, HLA-DRA, LYSMD2, FASN, PTPN13, FHOD3, KLHL25, RUNX1, APH1B, RAB8B, SPINT1, ADAP1, COBLL1, NDFIP2, OSBPL7, PDE4DIP, ATP8B1, KLF5, SLC2A6, UCP2, HCLS1, GJA1, TBC1D1, LIPA, HLA-DQA1, NFKBIE, BATF, MMP14, KLK5, SPNS3, TMC6, LCP1, NDST1, SLFN11, ZSCAN18, SH3TC1, CYBA, LAT, MNMIP1, COTL1, TANC1, SCEL, FCGR2A, OASL, CD109, ITGAL, KLC3, SYTL3, TUBB2A, PKP3, PAQR6, RASSF7, DEGS2, FGD3, FGFR2, DOK4, RILPL2, ATP2C2, VNN2, FXYD5, APBB1IP, EPS8L2, FUOM, JAK2, PSMB10, DENND3, GCNT1, LAMC2, IFI27, TIGAR, IFIT2, TLR2, LTA4H, PIK3CG, CYFIP2, ABCA12, CD37, PITPNM3, GSTO1, ARHGAP4, P2RX4, ST3GAL1, PARP9, DQX1, ZC3HAV1L, GIMAP5, ESRP1, NUP210, MFAP3L, RESF1, OAS2, NMI, MFSD1, BLM, CD6, HLA-C, C1R, MMP9, IRF7, NNAT, ACAD9, TOR3A, JAG2, GPC1, RASSF4, SPI1, STAT2, TTYH3, CNKSR1, SLC1A3, CAMKK1, SLC25A19, FKBP11, PSMB9, ACSL5, UNC93B1, CDS1, WNT3, PLEKHH3, RDH13, MAOA, CD19, CD40, PPP1R14C, DGAT2, FGR, ENTREP1, BDH1, ARHGEF19, TOX2, MFNG, RNASET2, MARCHF3, PEX11A, IGLL1, TLR4, PRSS8, IFFO2, NEK6, ARHGAP9, CD40LG, RASGRP2, DAB2, AMOTL2, TMSB10, GIMAP6, SPTBN2, HLA-DMA, BCL2L11, AJUBA, OVOL1, PREX1, PTPN18, MPZL2, FBXO27, OAS3, TIMP1, MVD, FJX1, TXLNB, AP1S2, CD33, PTPN6, ARPC1B, SMPD3, RNF213, NADK, CSK, KRT17, BMP7, OVOL2, PIP4K2A, ADCY6, TRANK1, LTB4R, MAN2B1, KLF12, DNAJB2, CDC50B, SPIB, IL7R, ISG20, TAP2, IFI44, LHFPL2, IFIH1, TNNC1, CNTNAP3B, BTN2A2, CRIP2, CALHM6, LCK, GPR160, DOK1, IFI35, NEBL, CNTRL, SLC16A3, HLA-DMB, AOC3, PERP, CARD14, ISG15, TTYH1, A2M, HOXA9, CCDC88A, CHADL, KRT83, SCO2, C1QTNF12, CIITA, APOL1, RAB29, SCNN1A, CTNND1, SAMHD1, IRF9, HCST, MYO7A, TGM1, NGEF, B2M, ASS1, CIDEC, SACK1H, PARP12, APOBEC3C, APOBEC3F, PIGZ, MVK, AP1M2, NMNAT3, SEPTIN6, ARHGEF26, HOOK2, TMEM154, PIK3CD, AKAP7, FAM174A, AHNAK, IGF2BP3, CRYBG2, F2RL1, PIK3C2B, TNFRSF10B, KDF1, SLC7A7, IFI6, CYRIB, IGLL5, IRX2, AMOTL1, SUSD1, SYTL1, RAB27A, EXPH5, CORO1A, SLAMF7, GIMAP7, GBP4, E2F3, EFNA1, ANK3, CIMAP1B, BMP2K, GASK1B, LARGE2, IFI44L, REC8, IL17RA, CEP170B, TCL1A, APOBEC3G, ARHGAP15, SHMT1, ST8SIA4, PLEKHG2, LGALS9, F3, C3orf52, MARVELD2, SP6, NAGA, LAIR1, TSPAN6, FANCE, FBXO17, TMEM125, IFITM1, AQP3, TAPBP, MICAL1, GLIS1, PLEKHG5, PLAAT4, BTN3A2, TUBB8, STXBP6, SUSD3, ARID5A, INPP5D, ACACB, XAF1, STK17B, PGAP4, BMP2, PAK6, ANO9, RHOV, PTPRU, TRIM14, TAP1, ADAP2, RELB, RBP1, SAT1, FAM78A, SLC27A4, PANK1, SLC15A3, ZEB2, ADAM8, TBC1D9, PHGDH, GIT2, CD3G, HLA-DPA1, TPK1, SMAP2, PLXNB1, GAREM1, MAPK13, ARHGAP30, SCML4, LMO1, NOL3, MZB1, TNFAIP2, ANXA3, ALOX5AP, GPSM3, DHRS11, STARD3NL, HLA-DQB1, NCF1, SPATA13, ACOX2, RTP4, KCNMB4, IMPA2, PTGER2, PPT1, PPP1R16B, RHOH, C3, ITGB2, CORO7, SYNGR3, AGTPBP1, PLEKHO1, COL9A3, CYB5R2, SYNGR1, EPB41L4B, UBD, FTH1, S1PR4, SPTLC3, NICOL1, COL7A1, TYRO3, HEXB, ADGRB1, PSMB8, ATF7IP2, ADA2, RHOD, EPN2, ARHGAP25, PPP2R3A, ARRB2, PHLDA2, DLK2, CDH13, GIMAP1, C16orf54, BICDL2, UBE2L6, SP140, GBP1, CDC42SE2, APOL2, WIPF1, HLA-DRB5, ADAM19, KLK1, RUNX3, SEMA3F, PTPRJ, CPVL, BID, AIF1L, TFAP2C, PRKACB, PARP14, RGS10, ANGEL1, RAB40C, DVL1, SIGLEC15, FCN1, ARL4D, SKAP1, IFFO1, RAB25, VMA21, VAMP5, PRXL2A, ID4, ALDH3B1, EMP2, ARHGEF16, DUSP14, COBL, GZMB, PLAUR, CHN2, PROM2, PPP1R18, CMTM7, CMPK2, PCED1B, CA13, DHCR7, BTBD3, JAK3, VAV1, SAMD4A, PACC1, ANXA2R, GABRE, PTPRC, RGS19, RAB33A, PDLIM2, PARD6B, CLDN4, GPT2, CTSC, CYTIP, NPC2, ITGB7, TLCD3A, CKLF, KCTD15, TRIM45, GRAMD1C, TRAF5, FMNL2, CXCR4, MCF2L, NDC80, IL10RA, PLEKHA2, CCL2, CTSB, CTSZ, ERBB2, ERBB3, HLA-DRB3, CXADR, ARHGAP18, P2RY6, LGALSL, AR, FBXO6, CYBC1, IL15, SOD2, LAD1, BCAT1, IGFLR1, IFNAR2, CYBB, LCP2, LPIN2, MAB21L4, HLA-DRB1, KCNE3, SH2D2A, FLT3LG, INAVA, TNFRSF14, SMAGP, BAIAP2, ALDH3A2, ZNF101, SEL1L3, FTHL17, HAPLN3, ASIC4, IRS1, ATM, ARHGEF37, NECTIN1, CKMT1A, PTK6, ARHGEF5, KCNK1, TST, AACS, DRD4, LGALS9C, LTB, RAB37, PDGFA, CYB5R4, MYO1F, RASAL1, P2RY8, VOPP1, CD74, DOK3, PAG1, KCNMA1, CLMB, SERPINB1, CD27, TRAF3IP3, HLA-F, SPOCK2, SOWAHD, SEMA4C, OTULINL, MBOAT2, ME2, PTPN21, FCER1G, CMTM3, RAB31, FYB1, CHN1, B3GNT5, HENMT1, PSAT1, C2CD2, PPP1R13L, RAB38, BCL7A, SECTM1, CCDC88B, MICAL2, CD2, WNK2, MR1, SP100, GMIP, EPPK1, CEP85L, ULK4, CCDC3, MAL2, ZNF219, PTPN7, WARS1, TUBB4B, CD68, NLRC5, PMVK, PNPLA3, ZNF750, POU3F1, EMILIN2, HS3ST3B1, RELT, PCDH1, MTMR11, GIMAP4, FHL1, NR1H3, NXPH4, CXorf65, INSYN1, CSPG4, STAG3, TNFAIP3, CYP27C1, LIMK1, ADGRA3, LITAF, ARHGAP45, AKR1B1, NAAA, RNF130, PRKCB, TCF7, GPM6B, MX1, SRD5A1, TPPP, IFI30, LY96, CD3D, CYP27A1, TEP1, UNC5B, DEFB1, EPS8L1, EPN3, SELPLG, DENND1C, SLC9A7, SLC2A5, BASP1, RETSAT, UCN2, PLCB2, HLA-DOA, MEI1, PTPRN2, H2AC6, CST3, LY86, TBC1D10C, P2RY2, MDFI, KLRG1, CYRIA, DPYD, SPECC1, ZDHHC9, AIF1, PSAP, LPIN3, ADSS1, RGL1, GRHL1, KANK1, ST6GAL1, RASSF2, FOXC1, MGAT4A, ELMO1, IL1RN, BMF, TACC3, FAXDC2, LAP3, RFX5, DENND2C, CTNNBIP1, SDCBP, IRF8, DOCK10, JUP, DTX3L, APOL6, TACC2, PTPRF, INPP4B, SASH3, SPMIP6, TENT5C, LPXN, ACP5, DHCR24, LYPD3, MAP3K6, KIF17, ECHDC3, RARG, PVRIG, NLRC3, GJB2, SH3GLB2, PDE4B, PGAP1, ACTB, GBP2, SLC15A1, CYB5A, GPRIN2, HOXA5, TMC8, RIMBP3, GZMA, TMEM61, PXMP4, JAML, IL2RG, IL4I1, HLA-B, CGAS, SP110, RAB32, GSTA4, CARD6, ELOVL1, LAPTM5, BATF3, IRF1, HLA-DRB4, SELL, DOCK8, TMEM40, PHTF1, C14orf132, COL4A6, SLC20A1, FGFBP1, DENND2D, IL32, TRPV2, OSCAR, HACD4, CACNB3, PIM2, LRATD1, DOCK11, RTN1, LLGL2, SNX10, PARP8, CBLB, GPX1, DRAM1, SIPA1, UBA7, PLEKHO2, STK10, SRGN, CLEC2D, MEIS1, CIRSR, ARHGDIB, ICAM1, CHIT1, PCGF5, GLIPR2, TGFB1, NCEH1, DEGS1, RABGAP1L, JCHAIN, INHBB, IL1RAP, KCNQ1, BNC1, KRT80, CD83, CKB, MYD88, FTL, GLA, RIPOR2, SOCS1, TAGAP, EFNB2, SH2B3, HSD17B11, TSPAN33, PGGHG
